Paper: PMC7191630
Source: Rummagene, which extracts columns of genes from supplementary tables. Genes are given as human symbols even where the study used another organism, and not in the table's order.

Column: ajplung.00405.2003.nxml--Systemic_Name
Genes (42): CCL5 CCL7 CXCL14 CCL27 CXCL8 CCL11 CXCL3 XCL1 PF4 CXCL2 CCL20 CCL3 CCL25 CXCL1 CXCL9 CCL21 CCL8 CXCL12 CXCL13 CCL26 XCL2 CCL14 CCL16 CCL24 CCL2 CXCL16 CCL22 CCL17 CXCL5 CCL4 CX3CL1 CCL28 CCL1 CCL19 CCL18 CCL15 CXCL10 CXCL6 CXCL11 PPBP CCL13 CCL23

Column: ajplung.00405.2003.nxml--Ligand
Genes (22): CCL5 CCL17 CCL18 CCL13 CCL21 CXCL5 CCL8 CCL25 CCL14 CCL28 CXCL9 PF4 CXCL10 CCL23 CCL7 CXCL11 CCL24 CCL2 CCL27 CXCL14 CCL1 CXCL13

Column: ajplung.00405.2003.nxml--Chemokine_Receptor_s
Genes (17): CXCR6 CCR9 CXCR4 CXCR3 CCR10 CCR1 CCR5 XCR1 CCR7 CXCR5 CCR2 CCR8 CCR6 CXCR2 CCR3 CCR4 CX3CR1
